Gene lists read by software from the paper's tables and supplementary files (Rummagene). Names were converted to human gene symbols, whatever the organism studied; row order is not kept.

Genes (8): RIT1, KRAS, RAF1, BRAF, LZTR1, SOS1, SOS2, NRAS
Column: JBMR-38-896.nxml-Table_4-ID

Genes (31): ALPL, SERPINH1, TAPT1, COL1A2, PLOD2, SP7, SPARC, LRP5, OSTM1, SERPINF1, PLS3, CRTAP, COL1A1, SNX10, DKK1, PLEKHM1, PHEX, BMP1, TCIRG1, CREB3L1, SGMS2, TNFSF11, SEC24D, MBTPS2, CLCN7, TMEM38B, FKBP10, WNT3A, WNT1, CTSK, P4HB
Column: JBMR-38-896-s002.xlsx-S_Table_2-Supplementary_Table_2_Candidate_genes_associated_with_monogenic_bone_disorders

Genes (12): COL1A2, TCIRG1, LRP5, CREB3L1, SPARC, COL1A1, BMP1, SEC24D, PLS3, DKK1, TMEM38B, FKBP10
Column: JBMR-38-896-s002.xlsx-S_Table3-Unnamed_3

Genes (14): MRAS, MAPK1, NRAS, SPRED2, KRAS, BRAF, RIT1, SOS1, RRAS2, LZTR1, ID1, SOS2, RAF1, ARMC9
Column: JBMR-38-896-s002.xlsx-S_Table4-Supplementary_Table_4_Genetic_findings_in_AFF_patients_without_clinical_suspicion_of_monogenic_bone_disorders

Genes (21): ALPL, TAPT1, SERPINH1, WNT1, COL1A1, LRP5, BMP1, SNX10, FKBP10, IFITM5, COL1A2, CREB3L1, TNFRSF11A, P4HB, SEC24D, P3H1, PHEX, SPARC, MBTPS2, TCIRG1, PLOD2
Column: JBMR-38-896-s002.xlsx-S_Table4-Unnamed_3

Paper: PMC10946469
